Paper: PMC12579409
Gene lists read by software from the paper's tables and supplementary files (Rummagene). Names were converted to human gene symbols, whatever the organism studied; row order is not kept.

Column: 12885_2025_14595_MOESM2_ESM.xls-high-confidence_variants_2-Gene_Name
Genes (128): AKT1 ALK APC AR ARID1A ASXL1 ATM BCL6 BCOR BIVM-ERCC5 BRAF BRCA1 BRCA2 BRIP1 BTK BUB1B CARD11 CBL CBLB CDH1 CDK4 CDKN2A CIC CRLF2 CSF1R CTNNB1 CYLD DAXX DDB2 DDR2 DICER1 DNMT3A ECT2L EGFR EP300 ERBB2 ERBB3 ERBB4 ERCC5 ESR1 EVI2A EZH2 FANCA FANCD2 FANCD2OS FANCE FAS FBXO11 FGFR2 FGFR3 FH FLCN FLT3 FUBP1 GATA3 GNA11 GNAQ GNAS GRIN2A H3-3A HNF1A HSPH1 IDH1 IDH2 IKZF1 IL6ST IL7R JAK1 JAK3 KDR KIT KRAS MAP2K1 MAP2K2 MAP3K1 MAP4K3 MARCHF9 MED12 MEN1 MLH1 MSH6 MTOR MUTYH MYD88 NF1 NF2 NFKBIA NLGN3 NOTCH1 NOTCH2 NRAS PA2G4 PAX5 PBRM1 PDGFRA PHF6 PIK3R1 PMS2 PPP2R1A PRDM1 PRKAR1A PTCH1 PTEN RAC1 RB1 RET ROS1 SDHB SETD2 SF3B1 SLC7A8 SMARCA4 SMARCB1 SMO SPOP SRC SUFU TENT5C TNFAIP3 TP53 TSC2 TSHR U2AF1 XPC ZBTB22 ZNF2 ZNF276 ZRSR2
